Paper: PMC9587378
Source: Rummagene, which extracts columns of genes from supplementary tables. Genes are given as human symbols even where the study used another organism, and not in the table's order.

Column: CTM2-12-e1034-s001.docx-1-mRNA
Caption: (AP) severity (Figure 1). The AP patients were diagnosed using computed tomography (CT) (Figure **S1**)  Supplementary information  Click here for additional data file
Genes (20): ARHGDIB B4GALNT1 BTF3 CDON COMMD6 CRK EEF1G GIMAP4 GPX3 HNRNPA1 KMT2E LST1 MSMO1 MYD88 RNF7 RPL10 TCP1 TUBA1A TUBA1B ZYX

Column: CTM2-12-e1034-s001.docx-2-mRNA
Caption: (AP) severity (Figure 1). The AP patients were diagnosed using computed tomography (CT) (Figure **S1**)  Supplementary information  Click here for additional data file
Genes (20): BCL7A BST2 C19orf53 COMMD9 DRG2 ESAM GCA ILKAP LRP8 MYO1F NRXN1 NSMCE4A OLFML2A QRICH1 RPL10A TAF1C TMEM232 TMEM236 TPO ZNF557

Column: CTM2-12-e1034-s001.docx-3-mRNA
Caption: (AP) severity (Figure 1). The AP patients were diagnosed using computed tomography (CT) (Figure **S1**)  Supplementary information  Click here for additional data file
Genes (20): ARHGDIB C16orf54 DESI1 GYG1 KMT2E MIF MRPL16 NEK7 OAS3 RPL10 S100A11 SERPINB1 SLC25A42 TIMM23 TTPAL TUBA1B UBC UBL5 ZFYVE27 ZYX
